Paper: PMC11436972
Source: Rummagene, which extracts columns of genes from supplementary tables. Genes are given as human symbols even where the study used another organism, and not in the table's order.

Column: 41467_2024_52683_MOESM7_ESM.xlsx-Fig3B-Unnamed_0
Genes (5): TLR4, LBP, CCL2, IL10, TLR2
